Gene lists read by software from the paper's tables and supplementary files (Rummagene). Names were converted to human gene symbols, whatever the organism studied; row order is not kept.

Genes (8): NRAS EGFR KRAS TP53 SMAD4 ERBB2 BRAF PIK3CA
Column: CAS-115-4054-s002.docx-0-Table_S2_Variants_used_as_positive_for_the_Random_Forest_analysis_2

Genes (7): TP53 ERBB2 BRAF NRAS KRAS SMAD4 PIK3CA
Column: CAS-115-4054-s001.docx-0-Table_S4_Possible_driver_mutations_of_billiary_tract_cancers_detected_with_bile_or_plasma_liquid_biopsy_gene_panel_analyses_2

Paper: PMC11611759
